Paper: PMC13629171
Source: Rummagene, which extracts columns of genes from supplementary tables. Genes are given as human symbols even where the study used another organism, and not in the table's order.

Column: 12958_2026_1598_MOESM2_ESM.xlsx-Supl_Table_2-hsa-miR-363-3p
Genes (109): MDM2 C5orf24 TNFRSF13C CYP20A1 NUFIP2 SLC25A32 ASGR2 SZRD1 ZNF598 CD180 ZBTB34 SMARCA5 PTGES2 REV3L ATOX1 AP5Z1 ZNF24 CTDSPL GATA6 DENND2C CASKIN1 CNEP1R1 RBM28 ZC3HAV1L NUCKS1 MKNK2 AURKA FOXN2 HOXC8 NKAP ABCF2 FKBP1A PHLPP2 SNRPD3 ARF1 ZNF354B ZNF460 NOTCH1 MED7 SLC12A5 BCL2L11 LILRA2 KLHL15 ZNF264 LCOR ORAI2 UCK2 YIPF4 CPEB3 TRAM2 ALG14 H3-3B PRRC2B C11orf24 CLN8 CDC5L FLCN XKR7 DDX3X GID4 EIF4EBP2 VMA21 PPIC INSIG1 PKNOX1 IFITM1 ATF7IP USP28 KIF5B ITPR1 CREB1 ZNF267 MED29 ZNRF3 REL TMEM41A UGDH KCNC4 POFUT4 TOR4A OTUD7B ARID1B UBE2Z FMN1 PLEKHA1 EIF5A2 ANP32E EIF1 FGF2 RBPJ ITGB8 FBXW7 LONRF3 CDKN1A RPL9 BCL11B KLHDC10 CCNB1 EFTUD2 HMGA2 C17orf75 SLC7A11 SH2B3 BTG2 RPL23 NARF GALNT7 SPCS3 SLC39A14

Column: 12958_2026_1598_MOESM2_ESM.xlsx-Supl_Table_2-hsa-miR-4637
Genes (8): AMER1 XKR4 CCNG1 EIF5A2 LONRF3 SGTB WT1 ZBTB34

Column: 12958_2026_1598_MOESM2_ESM.xlsx-Supl_Table_2-hsa-miR-708-5p
Genes (34): FAM168A BCL2 SEMA4C BIRC5 MAP2K3 MT-CO1 TMED4 FOXJ3 CD44 SMAD3 USP9X PRRC2B SLC7A5 TUBB CCND1 BMI1 YKT6 ATG9A CDKN1A YIPF6 CD274 CHERP RNF41 TUBB2A GTF3C4 PTPRJ PRSS16 NOP53 EZH2 SRF NFIC CCND3 MORF4L1 ZEB2

Column: 12958_2026_1598_MOESM2_ESM.xlsx-Supl_Table_2-hsa-miR-183-5p
Genes (137): PHF14 INSIG1 FAT2 SLC2A3 B3GNT2 CCNB1 DNTTIP2 GPR75 RPS15A AVL9 PIGG SLC38A9 MORF4L1 NIP7 ASNS TSR1 TMEM245 CLN8 XIAP BCL11B NR3C1 RPL7L1 IGF1R AURKA MTUS1 TNRC6B BMERB1 PDCD4 RFC2 BAG4 KRAS GID4 WNK1 GP2 TERF2 ASB16 DBT ANKRD36 VCF1 PLEKHB2 EIF4EBP2 HCFC1 PLK1 HYOU1 H3-3B RPL23 RIF1 STIP1 HARS1 TXNIP PDP2 RTN4 ELAC2 ARHGDIA NACC1 ARHGAP32 ZNF24 HSPA13 KIF2A PCLAF USP8 TMED7 FOXN2 GCC1 ZBTB34 ACP6 MASTL REV3L MPRIP TMPPE TTF2 UBE2Z STK33 MBD4 ARHGEF5 HNRNPL RNF41 C5orf24 TEX9 RECK NOTCH2 BMI1 PRMT2IP CCR6 ZFHX4 MRTFB MSH2 CS MDM4 RCAN3 WDR31 TMED4 ABCF1 CCDC142 CCND1 SSTR2 HSPA1B PSMB5 FOXK2 LAPTM4B BTAF1 METTL2B NAA30 TDRD1 SMG1 GLUL SLC35E2B FAM217B CYB5D1 SNRPD3 NUFIP2 CCT3 SGTB GATA6 GSK3B CTDSPL AKAP13 USP22 RNF149 TRAF4 BTRC ZC3HAV1L SLC31A1 HSP90AA1 ZEB1 SMAD4 ASH1L POGLUT3 KCNS2 CRIM1 PRR23A ERC1 MEAF6 RPLP0 TNFRSF10A SIGLEC9 LARP1

Column: 12958_2026_1598_MOESM2_ESM.xlsx-Supl_Table_2-hsa-miR-122-5p
Genes (164): UTP4 PRSS16 POGLUT3 FMN1 BCL2L15 GLUL FOXJ3 MRPS25 SLC9A1 PTCD3 EGFR SLC38A9 ATP13A3 OLR1 LUC7L SLC11A2 ZNF264 CLSPN MPRIP MEAF6 HDDC2 GNL3L MAP4K2 ARL2 CLIC4 SLC71A2 GFPT1 NIP7 ZNF354B BMS1 SLC31A1 CNN3 CREB1 CEP89 SNTB2 ARSB ABCF1 MAFK RAD21 SMCR8 CCR6 MLF2 CALR DNAJB1 DENND2C RAC1 HSPA4L FAM217B SLC35E2B SLC7A11 GARIN1A PTPDC1 IDS ABCF2 TOB2 SMG1 TMEM168 RRP36 POFUT1 NKAP SUCLA2 RBM23 IGF1R PHF14 CCDC43 TERF2 SLC2A3 ANKRD36 HMOX1 REL NT5C3A CALU XPO6 SLC7A1 PHKA1 DBT TEP1 AKAP11 CCNG1 RFC2 PSPH GP2 MED7 SSTR2 CENPF ENTPD1 EFTUD2 CCDC142 POFUT4 PDK4 DOCK11 MCM8 EEF2K B4GALT1 YKT6 HM13 MLXIP CYB5D1 YIPF4 RPS15A ZCCHC2 TRAM2 METTL2B XKR4 PKNOX1 ALG14 LRP2BP SRF IFITM1 TRIB1 ACP6 NUDT3 NCAPD2 MKLN1 XIAP AKT3 FOXK2 KIF6 SLC7A5 PCLAF MSN USP28 TDRD1 ABL2 NARS1 LILRA2 UNC13A PDP2 DCTN5 F2 LUZP1 SBNO1 MED29 PSMB5 GALNT3 TGFB1 ORAI2 ARHGEF5 PRR23A MECP2 SPTLC1 BAMBI SLC1A5 ZBTB4 GPR75 LMNB2 ERC1 PIGG RACGAP1 MRPS23 SMURF2 TTLL12 VMA21 DCAF7 CS BMERB1 WDR31 CYP20A1 PPIC KATNAL1 MASTL MDM4 BIRC5 TBL1XR1

Column: 12958_2026_1598_MOESM2_ESM.xlsx-Supl_Table_2-hsa-miR-4433a-5p
Genes (31): ZNF24 TMBIM6 SLC12A5 ATG9A TNFRSF13C KLHL15 PEDS1-UBE2V1 PEDS1 ZNF350 VCF1 L2HGDH NUFIP2 PSAT1 MTUS1 RPS17 UNC13A FLOT2 EEF2 REL TBL1XR1 MKNK2 GEMIN4 SMCR8 MRTFB IGF1R PTGES2 PDE4C GPATCH8 HDGF UBE2V1 ANP32E

Column: 12958_2026_1598_MOESM2_ESM.xlsx-Supl_Table_2-hsa-miR-652-5p
Genes (17): TMPPE ITGB8 PTEN PDE4C GARIN1A RBM23 PPP6R3 CADM1 ARSB ZBTB34 BCL2L15 SIGLEC9 MRPL12 PLEKHA3 ASB16 H2AX ATF7IP

Column: 12958_2026_1598_MOESM3_ESM.xlsx-Supl_Table_3-Target_Gene
Genes (52): SLC7A5 CS ZNF264 H3-3B CDC5L ZNF24 ZEB2 EFTUD2 ZBTB34 CDKN1A PPIC SLC9A1 RPL7L1 ATG9A YIPF4 TBL1XR1 PHLPP2 SLC2A3 FGF2 NT5C3A TMBIM6 ANKRD36 LMNB2 UBE2Z TOB2 FBXW7 BIRC5 PSMB5 CTDSPL ATF7IP NUFIP2 SLC35E2B ORAI2 EIF5A2 FAM217B CADM1 ZNF460 MORF4L1 NFIC VMA21 BTG2 ABCF2 EIF4EBP2 MSN BMI1 CCND1 SBNO1 REL IGF1R BCL11B KLHL15 ABCF1

Column: 12958_2026_1598_MOESM6_ESM.xlsx-Supl_Table_6-hsa-miR-191-5p
Genes (78): PDHA1 BRAF CYTH2 HNRNPUL1 NDST1 SRGAP2 MFAP3 EMX2 BASP1 CDK9 NPLOC4 IRS4 CCDC88C HNRNPA2B1 HNRNPM EIF3I RPIA BCOR CCND2 SOX4 IL1A RRN3 UHRF1 BZW2 BICD2 YBX3 SOCS7 RCC2 AACS RGS2 CASTOR2 TLE1 TARS1 MTSS2 PURB NOTCH2 DHCR24 MCFD2 TNPO2 SATB1 DCAF15 USP37 MPST AMMECR1L PPIAL4G TMEM33 ATF6 ACSS1 RABL6 LRRC8A MDM4 GBA1 SPATA2 GOLGA7 PSMA2 HSD17B12 DCUN1D2 RPS6KA3 PPP1R14C ENAH EGR1 PISD CDK6 FN3KRP LPP AGL PSAP SLC16A2 CTDSP2 KNL1 ACSL1 PI4KB SLC7A1 RPL37 TMC7 CEBPB RAD21 TJAP1

Column: 12958_2026_1598_MOESM6_ESM.xlsx-Supl_Table_6-hsa-miR-654-3p
Genes (70): KCNK10 CLN8 LRCH1 PMEPA1 TMPRSS15 GJD3 DECR1 GMDS ZNF610 ACTN4 FBXO47 ENTPD1 ZMAT3 ZNF578 BSDC1 PTBP2 IFNGR2 TMEM158 MAP7D1 TRIM42 POU2F1 CCDC83 SDC3 ZNF562 CYP24A1 NR6A1 TFDP2 NR4A3 ELK4 NUCKS1 EMC8 LSM3 GABPB1 CD300LB DDX55 NHSL2 PRKCD HDGF CDKL2 PKIA EXOG H2AZ1 AKT1 ARGFX DEPTOR PRSS21 MYLIP KIF18B SCYL3 ADRB1 RALY CDKN1A FOXG1 ZNF652 EXT1 ERGIC2 TIPRL ARL4C RPF2 ZC3H12C SUMO1 KIAA1549L HHLA2 ETS1 PLEKHG4 PDPK1 BTF3L4 KRT222 DCAF4L1 GABRG1

Column: 12958_2026_1598_MOESM6_ESM.xlsx-Supl_Table_6-hsa-miR-486-3p
Genes (199): TXLNA UST GFER TMCC1 POFUT2 BAZ2A NACC2 ARL4C ITGB3 AHDC1 PTGES SREBF2 TUBB8 PIN1 NPTXR CASZ1 CTSA CIAPIN1 JMJD4 MFGE8 AMH GDE1 ELOVL5 SH3PXD2A BCL7A SLC25A22 PGAM4 CRCP CDC42EP4 IER5 EMP1 IFITM3 MTHFSD EPHA2 SHMT1 TANGO2 TMPRSS5 MKNK2 IP6K1 MAF WNT16 MYH9 ATXN7L3 MACROD2 KRT80 GPRC5C UBL5 NID1 TIMM50 STIP1 UNC119B RNF187 SYK OTUD4 BCL3 PAX2 MTMR12 KLHL38 PRAG1 ZFHX3 NFIC PTMS SLC25A34 RNF41 B4GALNT4 POU3F1 SYNDIG1L SFN MBD4 CST9 CC2D1B RPL10 NSD1 NCS1 MBD6 ERBB2 EIF2S3 ZMAT5 KMT2D SPRED1 MAP4 CTDNEP1 REPIN1 U2AF2 CAD RXRA CFL1 OGT NACC1 WAC DLGAP4 ZC3H7B FZD7 PKD1 RFWD3 MDM4 BCL11A SYNGR1 UBB AP1G1 NDRG3 KDM6B AGAP1 RALY MTA1 ATXN7L3B PPP1R14A MRNIP PGAM1 LY6E LUZP1 NR6A1 HCN2 STRN4 TUBB2A NAV1 ECM1 SC5D MRPL34 SRCIN1 HMGA1 EIF5AL1 CALR SACK1A ADIRF SLC4A2 RAF1 HIVEP3 TUBB DNAJC6 MNT PHF12 WDR73 ATP6V1E1 ALPI NAA30 CD276 ATP6AP1 POLL TNRC6B SCARF2 PEA15 CRABP2 CRIPT COL18A1 HECTD3 TAGLN ENG SKI FAM167B PLXNA4 DAZAP2 LASP1 FASN CAMK2A DDX39B KRT8 CEBPB PRKCD BRSK2 RPL18A MYADM HNRNPUL1 THY1 MEN1 LGSN REXO1 ZC3HAV1L POLR2F HS6ST3 CALM3 TXNDC16 GPR107 ZNF787 MED28 OLFML2A CAPN15 CCDC106 MAFK CYTH2 ARHGAP18 CACNA2D2 FXR2 PTPRF SIK1 SPATA2 CDKN1A SBK1 CASKIN1 SLC29A1 COPZ1 CHD3 ZNF616 ELFN2 IL31RA NTN1 SYTL3 SZRD1 ADISSP

Column: 12958_2026_1598_MOESM6_ESM.xlsx-Supl_Table_6-hsa-miR-486-5p
Genes (66): UTP4 LTBP2 SERPINE1 TMED1 SNAI1 TENT5A TTC8 FOXP1 TM4SF20 UBASH3B PIM1 MBD4 BAG2 ID4 UBE2S EPGN RCOR3 CMSS1 PTEN BASP1 SP4 FOXO1 CADM1 DOCK3 SAPCD2 FPR1 SEC23IP IGF1R ZNRF2 CCDC14 CD40 MACROD2 SPRTN FBN1 CENPN NRP2 PCCA IGSF3 CLDN10 HAT1 DENND5B DCTN4 RBM22 ARHGAP5 ABCF2 SMAD2 OLFM4 SEL1L3 HMGA1 H3-3B CRIPT G3BP2 METTL27 HPGD YAE1 RBM12B CIT PIK3R1 ZDHHC20 ZNF460 FAM217B ARF6 ZIC5 CDK4 MARCHF4 BTF3L4

Column: 12958_2026_1598_MOESM6_ESM.xlsx-Supl_Table_6-hsa-miR-4732-5p
Genes (78): TRUB2 KIAA1549 LRRC58 RTN4RL1 ZNF236 SLC30A5 APOBEC3C IL20RB OARD1 FRK PRIMA1 PFN2 ALKBH5 ZKSCAN4 ZNF383 NUBP1 ENTPD7 ZNF138 CD1D TRPV2 OTUD6A RNF157 EHD3 CRX HSP90AA1 SP110 EFHC1 ZNF208 ZNF562 NCBP2 IL36B C8orf33 MLXIP ST6GALNAC3 YIPF4 EDEM3 ERBB3 ABHD5 SPCS1 COX19 PTGES2 HDGF ZIK1 VAMP8 FEM1A PDHB LAYN ENTHD1 DOK6 QSER1 TUBB TNC SNX4 NSD2 TNNC1 ILDR1 TUBB2A MFSD8 TGFBR2 ZC3HAV1L SEC14L5 KSR2 ALG1 C21orf91 RNF20 CD4 TOB2 CDKN1A DAZAP2 NUFIP2 NFATC2IP ZNF431 CHRNE ZNF724 TMEM245 MAP2K7 MAP2K2 OSCAR

Column: 12958_2026_1598_MOESM6_ESM.xlsx-Supl_Table_6-hsa-miR-193b-5p
Genes (212): RAB3B TMEM192 RHOBTB3 MYO1C KCNA7 ZNF101 STMN1 BORCS7 TTPAL MACC1 ZFP14 ATP5MC1 C2orf68 MAP4K2 TMEM154 TMEM245 PCYT1A RRAD RTF1 MANEAL IFIT2 C19orf47 RBM28 ATXN3 NR2F6 PUM2 FXN NUP93 ZNF793 DNASE2 CAVIN1 LYRM7 CHAC1 PSMB9 RIMOC1 THAP8 ALDOA TNFAIP8 SLC26A2 MAVS TRAT1 CACNG8 PRKN CHAF1B UTP6 FTCD YIPF4 CCS ZMYM1 HACD4 NTMT1 RRP36 NPFFR1 PPDPF ZNF708 HSPB8 SMCR8 FAHD1 NKAP ZNF573 DPP8 PHB2 DEGS1 BMP8B SLC38A5 METTL2B GJD3 GNE ZNF701 IFNAR1 COL9A2 ZNF347 ZRANB3 TRPV2 NOA1 FGB MAP2K2 C3orf62 DNAJC10 ZNF491 UGT2B4 ZFP36L1 LYPLA1 ANKRD33B RDH11 ZNF366 PDLIM5 GDPD1 SLC25A45 BTG2 RPS19 TNRC18 GDE1 ZNF8 ZNF669 C6orf89 SOCS5 SLC4A1 AEN COQ10B GLA ZBTB47 TNRC6A C6orf132 ZNF384 SDK2 IPO9 POLR3A ZNF677 KLHL27 BACE2 GSTO1 CRIM1 CLN8 CPSF7 A1CF GGCX PLIN3 CACNG1 PTGR2 KREMEN1 PHF20 ORMDL2 TIAL1 MINDY1 ZNF878 PGPEP1 TMF1 RSL1D1 TOR2A FOXJ2 TAOK1 TRMT9B PAK3 GSTK1 CLPP FLYWCH2 DENND6A DIS3L CMBL MIOX RNF19B POLL ZNF24 LARS1 GMPS RAB13 ANP32B GUCA1B BMP7 RCAN3 CRKL ISY1 NDUFV3 GAN RPL4 ART4 ZKSCAN4 QSOX1 FBXL13 FLVCR1 RSBN1L TRIM72 MGAT5 SLC27A4 ZC2HC1A ZNF556 ZNF813 GPN2 HOXB13 ATP8B1 API5 GPR155 GMEB1 RAB27A MLF2 KIAA0586 MSRB3 ERVMER34-1 ZNF138 RESF1 SPPL3 TCF23 FXYD5 MYPN SLC35E2B SPRING1 SLC38A7 DIPK2B SRSF10 GPR156 AKAP6 PAQR3 PYCARD WDPCP CYCS ZNF747 RBPJ THBS2 LMOD3 UBE4A PURB ICA1L RPP14 HOXC8 JADE2 ADD1 SYNPO2L VHL OTUD6A HEATR5A GRK3

Column: 12958_2026_1598_MOESM6_ESM.xlsx-Supl_Table_6-hsa-miR-483-5p
Genes (141): ZMYM1 PGAM1 POLR3A ALG10B IGDCC3 IL21R ZNF793 C19orf47 LARS1 LYPLA1 RHOBTB3 PTMA KLHL27 NCBP2 VHL GPR156 ZNF101 P4HB MAPK3 MLXIP ZNF662 PRKN NDUFV3 MIOX ATP5MC1 RO60 RSBN1L FOXC1 PEX26 ETV7 KIAA1549 CCS ZFAND4 NFIX PGAM4 NTMT1 RASSF9 SMARCD1 NAV1 G3BP1 MAVS PPDPF BARHL1 KREMEN1 ALCAM ORMDL2 PTPN14 PRRT2 IPO9 ILDR1 ZNF813 FAHD1 YIPF4 RRP36 PDGFRA MAP4K2 MUC3A WDPCP GPC6 QNG1 ZNF276 MINDY1 API5 GRK3 AKAP6 NUCB1 MCRIP2 MAPKAPK2 ARGFX PLEKHG2 SYT7 TRMT9B FOXJ2 RHOA GNE DENND6A PURB SRSF10 EMC8 CKB MACC1 SPPL3 HINFP ZYG11A NEK8 BACE2 GFRA1 IFNAR1 HIC2 TRAT1 GDE1 FN3K HEATR5A SRF CACNG8 TNFAIP8 LAYN MLLT6 APOBEC3F SACK1H TRAF1 HAND2 UTP6 FLYWCH2 THAP1 ZNF384 CLSPN LMOD3 STX6 GUCA1B BORCS7 TAOK1 ZYG11B RNF19B PLIN3 RNF20 ZNF556 CBS MLLT1 XPC SLC26A2 ZNF677 ABHD15 ZNF708 CAPZB TIMM29 GMEB1 SLC35B2 DPP8 FHIP2B TIMM22 ART4 PHF20 ZNF747 NOTCH3 SUSD1 PSPH SPON2 ZNF70 KANK2 PCSK9

Column: 12958_2026_1598_MOESM6_ESM.xlsx-Supl_Table_6-hsa-miR-150-3p
Genes (39): ORAI2 SFXN1 STXBP5L CD46 VMP1 EMP1 YRDC DAZAP2 TMEM138 MLXIP PHAX KDELR1 SRXN1 LRRC1 MRPS25 DENND4C ANKS1A MRS2 ITGB3BP GCFC2 WDR26 RPL11 UBN2 CCR6 TP53 REEP4 INTU SOD2 CREBZF MYB MACC1 MKNK2 GNL3L TCEANC2 DHX33 XIAP IGF1R BTLA CTNNB1

Column: 12958_2026_1598_MOESM6_ESM.xlsx-Supl_Table_6-hsa-miR-3200-5p
Genes (56): CLPB STS LAMTOR1 TNRC6A KANSL3 TFIP11 LRIG2 CDV3 PLET1 SELENOI TNFSF9 CHSY1 PFN2 C7 LONRF1 WDR26 ENAH KPNA3 PALD1 PPP1R16B TGFBR2 ALPI ONECUT2 ZNF45 NUCB2 ATAD5 QSOX2 ZNF100 SLC25A36 MFAP3 DDHD2 TENT4A CAD CCNB1IP1 RTL6 EEF2 ZNF107 CCND2 CHIC1 ZNF442 GRAMD1C ZXDA FAM168B KLHL32 CKAP2L CLIP4 CYB561 C6 VEGFC IGF1R PHKG2 RPL5 WFIKKN2 PAX8 SPATA2 MGLL

Column: 12958_2026_1598_MOESM6_ESM.xlsx-Supl_Table_6-hsa-miR-342-5p
Genes (127): LEAP2 MAPK10 UCK1 NAA50 TMEM109 MID1IP1 ITPA TOB2 SETBP1 JARID2 FOXRED2 NCOA3 KIF7 ELP3 SPRY4 ZNF385A UBTF RIPOR1 SMC1A HMX2 BCLAF1 VPS13D NMNAT2 GAPDH FBRS CYP11A1 SLC66A2 PPIA SH3BP1 RHOB ESS2 GPS1 SELENON IP6K1 UQCRH BMP2 ARL2 PFN1 TBC1D22A LMNB2 RPS6KA4 TIMCC PRRC2B HDGF ZBTB7A ATXN2 CRLF1 DNAJC8 TCF3 CABP4 PSMC1 RAB5C GLI2 H2AC21 TMEM43 CDH6 TOR2A MPP2 CCNE1 CACUL1 CHERP LRTOMT SETD1B YKT6 UCP3 NFE2L1 USP36 PTPRG PABPN1 RHOBTB3 JADE1 REXO1 MDM4 SCAMP4 ATRX MUC17 RIF1 VANGL2 ASB6 ELN PLEKHM1 EIF3D GINS3 GLRX ENG NUFIP2 PRRC2C ADM RNPS1 R3HDM4 SMARCA4 CYP2W1 MLX PPP1R9B MCMBP MARCHF9 AKR1B1 FBXL18 SKI DDX1 MT-ND2 H3-4 MICAL2 MMACHC CBX6 SEC22C MAF EPN1 NPR1 ROBO2 USH1G SPATA6 ZFP3 SREBF1 DDX39B KLHDC8A MLLT1 ANKRD12 TRIM28 CCND1 CSTF2 APOL6 COX10 PLCG2 TMED10 NAA10 FXN

Column: 12958_2026_1598_MOESM6_ESM.xlsx-Supl_Table_6-hsa-miR-96-5p
Genes (201): RPS23 CCL22 IGF1R CASP2 PODXL CDKN1A HMGCS1 CCND2 ATG7 CCNG1 PTPN9 NKIRAS2 IARS1 MGST1 CPE DDIT3 ASH1L SMIM12 GSK3B ZNF185 FAM171A1 SYNM CCND1 REV1 EFHD2 BAG4 JAZF1 PGAM1 HOXA5 CRAMP1 USP5 ZFAND1 PRKCE NFIC ZEB1 EEF1A1 LRTM1 SLAIN1 TAOK1 UBE2D4 RGS2 ZMIZ1 SLC39A1 TRIM4 ADCY6 OTULIN ECT2 EDEM1 RELA DDAH1 POLR1F SOX5 DYNC1H1 MIGA1 TUBD1 IL31RA HNRNPA1 CAMTA1 TMPO FOXO1 ATP8A2 NPTX1 ACTN4 GABRB1 STK17B BRWD1 PAQR4 ATXN1 PPP1R11 SLC25A25 HTR1B SRXN1 RECK PON2 LOX NOTCH2 PFKFB3 DEK SH3BGRL3 NUP43 FRS2 RAB35 EXOSC2 SIN3B MED1 TSPAN14 SYNGR2 BDNF RLF ZYX ANKRD36 EFNB2 PLPBP PROK2 CWC25 EIF4G1 MIPOL1 CNOT6 POMP SERPINH1 CTSB TRIM71 PRMT5 TERF2 PFN1 YWHAG CDON MTHFD2L ABCA6 ACY1 EIF4EBP2 ABCD1 UBE2N TRIB3 MORF4L1 TNRC6A GINM1 S100A16 FLII HOXA9 PRDM16 NUP50 PPP1R12A NIPA1 YTHDC2 KRAS SNX16 FOXO3 REEP3 ARHGEF2 PITPNM3 PRKAR1A SUPT4H1 TNFRSF10A ALK SESN2 RPS29 CASTOR2 KDELR1 ITPR3 APPL1 ACER2 BCL2 B4GALT3 WDR33 PAK4 MBD4 ZFP36L1 PPP1R9B RAD51 GAPDH EVI5 TP53INP1 SGK3 PHF19 SLC6A6 RPL7L1 STOML3 MALT1 SCARB1 TENT4B SNAI2 FBXO21 TRAPPC3L NHLRC3 PGK1 CHML RASA1 SPIN4 TMEM170B ABHD14A-ACY1 MAP3K3 RAB5B GDNF SNX7 PMS2 GID4 KDM5A CGGBP1 ADSS2 MITF CNNM3 MOXD1 GTF2A1 TIMP1 THAP9 MTSS1 ADNP2 KLHL15 SLC25A46 XIAP ALKBH5 ATXN1L CSNK1D SYCP1 TSKU HNRNPDL GPR156 SLC1A1 SPPL2A ZC3H15

Column: 12958_2026_1598_MOESM6_ESM.xlsx-Supl_Table_6-hsa-miR-1180-3p
Genes (67): SUMO2 MCM6 EZR ZMIZ1 ATIC G3BP1 STIP1 THOC2 STIM1 TSPAN9 BCL2L2-PABPN1 BAZ2A RPL35 ZBED11 C6orf62 KANSL1 TUBB H2BC12 USP5 KLC4 CASTOR2 TRAP1 DHX8 SACK1C RPLP1 H1-4 SRSF4 GPI RPL19 KMT2A SYNRG FUT7 TPR UTP15 ZSWIM6 ACTG1 PCBP1 MAZ POLR2I RPL27A VPS35L MKNK2 FANCA USP9X KHSRP TNIP2 CSK COP1 H2BC18 METTL21A RPL4 TCEAL1 TAF3 GRHPR ZCCHC14 PRRC2A TBX1 MDM4 BAMBI PSMD1 EIF1 MT-ND5 HPS4 COX6B1 ADAMTS1 RACK1 DUSP22

Column: 12958_2026_1598_MOESM6_ESM.xlsx-Supl_Table_6-hsa-miR-196a-5p
Genes (302): LRRC41 SKI CCNT2 FXR2 SBNO1 CANX SRP9 PALLD MAP4 PRUNE2 H4C15 TUBA1B ATG9A KATNAL1 ABT1 VCL CEMIP2 LSP1 KMT2C SMARCAD1 ZNF529 ATP6V1F GLUL RTL8A PGAM1 RASSF7 ZBTB6 PPP1R15B MYC KIF18B REEP2 TIMM23 TAB2 TGFBR3 APP UTP25 MPP2 SLC25A17 RPS2 RCC2 ANXA7 S100A9 TRA2B EXOC8 NDFIP1 KRT5 MT-ND4 ZNF850 ATG16L1 ECHDC1 POTEM NOTCH2 FERRY3 SAP18 FOXO1 NFKBIA ZBTB24 RALGPS2 LIN28B LRIG3 SP100 KPNA5 SLC7A7 MT-ATP6 BACH1 VDAC2 SBF1 KLHDC8B BUB1 ZSWIM1 NTN4 CARNMT1 PSMD8 MAMDC2 RANBP9 PLEKHA3 HOXA10 DYRK2 RDH11 HOXC8 ZNF581 PDE6D ABHD2 TUT4 MIEF1 SARAF CASP3 HOXB7 CDV3 MTUS1 TUBB MARS2 FYRD1 ZNF354B FOXJ3 TYMS IGF2BP1 HSPA4L TMX2 MTRF1L VCF1 PHC3 CCND2 MED12 HOXA5 HOXD8 ENAH NKX6-1 MBD4 RAB31 RDX CNOT11 IGF2BP3 IFNGR1 RGL2 MAP3K21 RAB11FIP4 MT-ND5 ZNF609 IGDCC4 MYCBP2 TRPC3 TRAPPC9 SLC35E2B LBR ACTB SMC3 RAB21 RFX5 TMEM161B DCTN4 SCN11A GLTP POTEG PSMC3 NUP155 HMGA1 PROSER3 CTPS1 CCDC47 LRP2 U2AF2 SNRPD1 OAT SAR1B UBE2Z NUP50 COPS3 VDAC3 CALM1 NAP1L4 CCNE2 EWSR1 CDKN1B ARID5B HUWE1 SLC20A1 RPUSD2 SPATA2 NRP2 BCS1L MAPK1 RAD9A ARHGAP28 SMCR8 NKAPD1 GSTK1 TP53RK PCGF3 SLC6A8 TSPAN3 CKAP2L GLMN ESPL1 ELOVL1 BCL11A USP19 DFFA SYT9 H2BC3 ETV3 YOD1 MED10 USP24 RTL8C NRBP1 GMFB FMO4 ANXA1 HMGA2 IPO5 BRMS1L FKTN KCNJ2 MMS22L ATP6V1B2 NR4A1 ZCCHC3 MED13 H2BC5 NEMP1 RBMX OGFRL1 PATL1 KLHL7 ZNF763 ACVR2B HOXA9 NHLRC3 IGF1R LGR4 HOXB8 CPD ITGAV RUFY2 FRS2 CCND1 GOT2 UBE2C GID8 LCOR RFC2 VCP KCTD21 SH3GL3 LLGL1 PROSER1 NRXN1 NRDE2 UQCRC2 BCORL1 POLR2D PDCD4 LSM3 MSL3 RDH10 LYRM2 SPTSSA GGA3 ZFP64 E2F7 GRPEL2 TGFBR2 PRPF8 KIF27 SLC9A7 FAM135A STK40 GNL1 FLNA FMNL3 BRAP SLC30A6 GATA6 EIF2B4 PEX13 EEF2 NXPE3 CALM3 HOXA7 NR2F6 SALL3 HAND1 TMEM135 CPEB3 SPEN MAP3K2 SLC10A7 HMOX1 KCTD1 GRIK4 SRRT EPHA7 LSM14A RAB29 ZNF398 HAUS6 ATP1A1 NR6A1 ARMH4 TSKU MRPL35 AHSA1 YIPF6 EIF2S3 PNP CEP120 ACER2 ZNRD2 MT-CO3 SUOX TSPAN12 MT-ND4L SYVN1 DNTTIP2 NAP1L1 TAF15 BIN3 SLC35G1 TRAP1 SPRYD4 CDKN1A

Column: 12958_2026_1598_MOESM7_ESM.xlsx-Supl_Table_7-Target_gene
Genes (19): MLXIP ORAI2 TUBB SOCS5 KIAA1549 ZNF460 TOB2 KLHL15 SKI CDKN1A IGF1R CCND2 MDM4 CCND1 TNRC6B TAOK1 YIPF4 POLR3A NOTCH2
